Paper: PMC3306554
Gene lists read by software from the paper's tables and supplementary files (Rummagene). Names were converted to human gene symbols, whatever the organism studied; row order is not kept.

Column: emmm0004-0125-SD5.xls-Sheet1-GENE_SYMBOL
Caption: profiling revealed a Rab25-dependent gene expression signature containing 1128 probes representing 908 known genes [**Fig S1A–C**]
Genes (51): AIP, ALG8, ATP2C1, CACNA2D3, CCND2, CDCP1, CLNS1A, CLP1, COPZ2, COX17, CPS1, CPT1A, CYFIP2, DSP, EBAG9, ECHDC2, EFEMP2, FKBP1B, FN1, GGT1, GSTT1, GYG1, IQGAP1, KPNA1, L1CAM, LDHB, LOC102724197, LXN, MACROH2A2, NCKAP1, PCSK7, PEX5, PLTP, PNMA2, PRDX2, QPCT, RAP2B, RNF114, RPL31, SART1, SCCPDH, SEMA3C, SLC12A8, SMPD1, TM2D3, TOR1AIP2, TPR, TRAPPC4, TRIM44, TRPV2, YWHAZ

Column: emmm0004-0125-SD5.xls-Sheet2-GENE_SYMBOL
Caption: profiling revealed a Rab25-dependent gene expression signature containing 1128 probes representing 908 known genes [**Fig S1A–C**]
Genes (52): AIP, ALG8, ATP2C1, CACNA2D3, CCND2, CDCP1, CLDND1, CLNS1A, CLP1, COPZ2, COX17, CPS1, CPT1A, CYFIP2, DSP, EBAG9, ECHDC2, EFEMP2, FKBP1B, FN1, GGT1, GSTT1, GYG1, IQGAP1, KPNA1, L1CAM, LDHB, LOC102724197, LXN, MACROH2A2, NCKAP1, PCSK7, PEX5, PLTP, PNMA2, PRDX2, QPCT, RAP2B, RNF114, RPL31, SART1, SCCPDH, SEMA3C, SLC12A8, SMPD1, TM2D3, TOR1AIP2, TPR, TRAPPC4, TRIM44, TRPV2, YWHAZ

Column: emmm0004-0125-SD3.xls-Sheet1-Symbol
Caption: profiling revealed a Rab25-dependent gene expression signature containing 1128 probes representing 908 known genes [**Fig S1A–C**]
Genes (824): AAMDC, AASDHPPT, ABCA1, ABCC3, ABCC5, ABHD2, ABHD3, ABL2, ABLIM1, ABLIM3, ACAP1, ACAP2, ACAT1, ACBD3, ACSL1, ACSL3, ACTA2, ACTL6A, ACYP2, ADAM28, ADD2, ADIPOR2, ADIRF, ADORA2B, AEN, AGO2, AGRN, AHNAK, AHNAK2, AHR, AIP, AJAP1, AKR1C3, ALDH18A1, ALDH3A2, ALDH5A1, ALG8, ALG9, ALOX5AP, ANKRD11, AOPEP, AP3D1, AP3S2, API5, APIP, APOL1, APOL3, APOLD1, ARAP1, ARHGAP22, ARHGEF12, ARHGEF15, ARHGEF3, ARL2, ARL4A, ARL4D, ARMC1, ARMC8, ARMC9, ARPP19, ASAH1, ASAP1, ASRGL1, ASS1, ASTE1, ATG16L1, ATP10D, ATP11B, ATP1B1, ATP2C1, ATP5MG, ATP6V0A4, ATP6V1A, ATP6V1C1, ATP6V1G2, ATR, ATXN1, AVEN, BACE1, BATF3, BCAS4, BCL2, BDH2, BEX4, BICD1, BIN1, BLVRA, BMP2K, BOLA1, BRD4, BRMS1, BTN3A2, C11orf71, C1RL, C1orf115, C1orf54, C2CD2, CACNA1A, CACNA2D3, CADM1, CAPRIN1, CAT, CCDC25, CCDC69, CCDC86, CCDC91, CCL20, CCND1, CCND2, CCNL1, CD44, CD58, CD59, CD70, CD82, CDC42EP2, CDC73, CDCP1, CDH4, CELSR1, CEMIP2, CEP104, CEP112, CEP164, CEP350, CEP63, CFAP45, CFLAR, CHD3, CHD4, CHSY1, CKAP4, CKB, CKLF, CLCF1, CLCN7, CLNS1A, CLP1, CLSTN2, COA4, COL13A1, COL5A1, COL9A3, COLGALT1, COMMD8, COMMD9, COPZ2, CORO2B, COX17, COX8A, CPE, CPNE1, CPS1, CPT1A, CREBBP, CREBL2, CREBZF, CRYL1, CSF1, CSPP1, CTSD, CTSS, CTTN, CUL5, CYFIP2, CYP27A1, CYP2E1, DAPK1, DBI, DBNDD2, DBR1, DCLK1, DCUN1D1, DDAH2, DDB2, DDX17, DDX24, DENND2D, DERL1, DESI2, DET1, DGUOK, DHRS7, DICER1, DKK3, DLAT, DLGAP4, DMPK, DMWD, DNAAF11, DNAJB1, DNAJB14, DNAJB6, DNAJC13, DOCK9, DPAGT1, DPF2, DRAP1, DSC2, DSP, DYRK2, DZIP1, EBAG9, ECHDC2, EDNRA, EEF1AKMT3, EFEMP2, EFNA1, EGFR, EGR1, EHBP1, EHD3, EHHADH, EIF2B4, EIF4B, EIF4EBP1, EIF4G1, ELF4, ELP3, ELP4, EML3, ENAH, ENDOD1, ENOX2, ENPP1, ENTPD3, EPAS1, EPB41L1, EPHB1, EPS8, ERAP1, ERGIC2, ERLIN1, ESM1, ETV5, ETV6, EVA1B, EXT1, F2RL1, F3, F8, F8A1, FADS2, FADS3, FAM111A, FAM168A, FAM20B, FAM89B, FANCF, FAS, FBLN1, FCHSD2, FDX1, FDXR, FEZ1, FKBP15, FKBP1A, FKBP1B, FKBP4, FN1, FOLR1, FOXF1, FPGT, FRG1, FXR1, FZD3, FZD6, FZD7, GALNT1, GALNT12, GALNT3, GATA6, GATAD1, GGT1, GLRB, GLT8D2, GLUL, GOLGA2, GOLIM4, GPR4, GPRC5A, GRB10, GRINA, GSK3B, GSTP1, GSTT1, GSTZ1, GTF2E1, GTPBP8, GYG1, H1-10, H1-2, H2AC6, H2BC5, HAPSTR1, HBEGF, HDAC4, HEBP2, HEG1, HES1, HEY1, HIPK2, HMBS, HMOX1, HNRNPH1, HNRNPL, HRH1, HS3ST1, HSD11B1, HSD17B12, HSDL2, HSPA12A, HSPH1, IAPP, IDH2, IER5, IFI44L, IFT46, IGF1R, IGF2R, IL13RA2, IL1RAP, IL6ST, IL7, IMPA1, ING4, INPP4B, INTS13, INTS5, IQCB1, IQGAP1, ISG20, ITGA2, ITPR2, ITPRID2, IVNS1ABP, JARID2, JCAD, JUND, KCNAB1, KCNN4, KCTD14, KCTD15, KDM2A, KDM4B, KIAA0513, KLF13, KLF4, KLF9, KLHL9, KPNA1, KPNA4, KPNB1, KRAS, KRCC1, KRIT1, KRT15, KTN1, L1CAM, LACTB2, LAMC1, LAT, LCP1, LDHB, LDOC1, LEF1, LIAS, LIMS1, LPXN, LRCH3, LRFN4, LRIG1, LRP12, LRP6, LRP8, LRRC23, LSS, LTBP1, LXN, LY75, LY96, LYN, LYST, M6PR, MACROD1, MACROH2A2, MAGED1, MAGEF1, MAP1B, MAP2K5, MAP3K9, MAP4, MAP4K2, MAPK12, MAPKAPK3, MARK3, MAST4, MBD4, MBNL1, MBP, MCF2L, MED12, MED13L, MED17, MEF2A, MEN1, MEST, METTL8, MEX3C, MFGE8, MFN1, MFSD1, MFSD12, MID1, MID1IP1, MILR1, MLEC, MLF1, MLLT10, MME, MMP14, MORC4, MPP1, MPPE1, MR1, MRC2, MRE11, MRPL11, MRPL19, MRPL46, MRPS11, MSANTD2, MSL2, MSLN, MSX2, MT1M, MTHFD2L, MTMR1, MTMR2, MTRF1, MTUS1, MYL9, MYO10, MYO19, MYO1B, MYO5C, NAA50, NAGA, NARS2, NAT10, NBN, NCAM1, NCK1, NCKAP1, NCOA2, NDRG1, NDUFS8, NDUFV1, NEK11, NENF, NEO1, NFIC, NFRKB, NLRX1, NMB, NMI, NMNAT2, NMU, NOSIP, NPAS2, NPAT, NPC1, NPEPPS, NPM3, NR1D2, NSMAF, NUCB1, NUCKS1, NUDT18, NUMA1, NUP62, NUPR1, NYNRIN, OARD1, OGFRL1, OPA1, OPA3, ORC5, OSBPL11, OSBPL8, OSTM1, OTUB1, OXR1, P2RX5, P3H2, PAAF1, PAEP, PAK3, PALLD, PANK3, PAPPA, PAQR6, PAX8, PBRM1, PCCB, PCSK7, PCYT1A, PCYT2, PDGFA, PDLIM2, PDP1, PDPK1, PDS5A, PEX5, PHF20L1, PHLDA2, PIAS4, PICALM, PIDD1, PIK3CA, PIR, PITPNC1, PKD1, PLA2G4A, PLA2G4C, PLAA, PLAAT3, PLAC8, PLCB4, PLEKHA5, PLEKHF2, PLGLB2, PLPBP, PLSCR1, PLSCR3, PLXNA1, PLXNA2, PLXND1, PNMA2, PNPLA3, POFUT2, POGLUT1, POLD4, POLG, POLR2J2, PPFIA1, PPFIBP1, PPFIBP2, PPID, PPP1CA, PPP1CB, PPP1R12A, PPP1R14B, PPP1R2, PPP2R1B, PPP2R5C, PPP3CC, PPP5C, PRCP, PRDM2, PRDX2, PRKACB, PRKCE, PRKCH, PRKCI, PRKCQ, PRKCSH, PRKCZ, PRNP, PRPF40A, PRRC2C, PRSS2, PRSS3, PSD3, PSD4, PSTPIP2, PTBP3, PTCD2, PTN, PTP4A2, PTPRG, PTPRR, PTPRU, QPCT, QSOX1, QTRT2, R3HDM4, RAB1B, RAB2A, RAB5C, RAB6A, RABGAP1L, RAC3, RAD23B, RAP2A, RAP2B, RAPGEFL1, RASA1, RASAL2, RASSF2, RB1CC1, RBBP5, RBM12B, RBM23, RBM25, RBM3, RBM4, RBM7, RC3H2, RDX, RECQL, RELA, RFX7, RGS5, RIOX1, RMDN1, RNASET2, RNF114, RNF13, RNF144A, RNF24, RNF7, RO60, ROBO4, RPAP2, RPL31, RPL39L, RPS6KA2, RSAD1, RSF1, RSRC1, RTN2, RYBP, S100A2, SAA4, SAMD14, SAMHD1, SART1, SART3, SCCPDH, SCD, SCG5, SEC22A, SEC62, SECTM1, SEMA3C, SEMA5A, SENP2, SERPINB2, SERPINB7, SERPINE2, SF3A3, SFN, SGMS1, SH2D2A, SHOX2, SIPA1, SIRPA, SLC12A8, SLC16A2, SLC25A36, SLC2A1, SLC31A2, SLC35A5, SLC35E1, SLC35F2, SLC35G2, SLC38A6, SLC39A6, SLC41A3, SLC6A8, SLCO1B3, SLCO3A1, SLCO4A1, SMAD5, SMC3, SMC4, SMC5, SMCO4, SMG1, SMPD1, SNTB1, SNX4, SOAT1, SOX17, SP110, SP140, SPACA9, SPAG9, SPANXC, SPEN, SPINT2, SPP1, SPPL2B, SREBF1, SRRM2, SSH1, SSH3, SSPN, SSRP1, ST6GAL1, STAG2, STAP2, STAT5A, STAT5B, STIP1, STK17B, STK38L, STOM, STRA6, STX6, SUGCT, SV2A, TACC1, TACC2, TAGLN2, TANK, TAPBPL, TAS2R10, TBC1D8, TBCCD1, TBL1X, TBL1XR1, TDG, TERF1, TFDP2, TGFB1, TGFB2, TGFBR2, TGFBRAP1, THAP12, TIMP3, TIPARP, TIPRL, TLK1, TM2D3, TM4SF1, TM7SF2, TMEM109, TMEM156, TMEM255A, TMEM94, TNC, TNFRSF11B, TNFRSF14, TNFRSF1A, TNFSF12, TNFSF15, TNFSF9, TNNT1, TNPO1, TOR1AIP1, TOR1AIP2, TP53I3, TPD52, TPK1, TPRA1, TPST1, TRA2B, TRAK2, TRAPPC4, TRIB2, TRIM44, TRIM62, TRIM66, TRPC1, TRPV2, TSC22D2, TSC22D3, TTC28, TUBA4A, TUBB2A, TWSG1, U2SURP, UBA5, UBA7, UBE2L6, UBE2W, UBE3A, UBE3B, UBE4A, UBN1, UBR5, UBTF, UCHL5, UCN, UFL1, UGCG, USP4, UTP18, VAMP5, VCAN, VEGFC, VIPR1, VLDLR, VPS11, VPS33B, VPS4A, WBP11, WDR74, WHRN, WNK1, WWP1, WWTR1, YAP1, YIF1A, ZBTB43, ZC2HC1A, ZEB2, ZFTRAF1, ZMYM2, ZNF148, ZNF16, ZNF236, ZNF302, ZNF395, ZNF415, ZNF510, ZNF532, ZNF573, ZNF804A, ZNHIT2, ZNRD2, ZPR1
